Paper: PMC11972492
Gene lists read by software from the paper's tables and supplementary files (Rummagene). Names were converted to human gene symbols, whatever the organism studied; row order is not kept.

Column: 40246_2025_Article_745.nxml-Table_2-Gene
Genes (42): CTNND1 DSC2 ODC1 FBXW11 LBR PKHD1 NPR2 PKD2 CREBBP USP9X DMD TREX1 ZMIZ1 SALL4 COL2A1 NALCN ABCA12 FOXC2 COL9A2 TBX5 TFAP2A EVC2 SUMF1 PBX1 FLNB COMP COL1A1 TBX1 PEX1 TSC1 YES1 RBM10 TSC2 OCRL FGFR3 COL1A2 LZTR1 DHCR7 CSPP1 ALG3 SBDS KMT2D

Column: 40246_2025_745_MOESM2_ESM.docx-0-Gene
Genes (95): PNPLA6 IFIH1 GPC3 ECE1 ZIC3 CPLANE1 LTBP4 BBS4 SCN4A FAT4 ABCA2 RYR1 CENPE KMT2A VPS53 SHROOM4 SLC6A9 NRIP1 PIEZO1 ATP8B1 MPDZ CHDH PCLO KMT2D SOX3 PKD2 FBN1 AMER1 TRIO CBL TBX5 SLC2A10 FN1 BMPER AGRN CTCF ITGA8 FLNA KCNE1 DNAH9 REN GDF1 TRRAP COL4A5 USP9X APC2 TBXT NPHP3 SLC26A2 KDM6A IFT140 DNAJB1 FGD1 SKIC3 TNXB COL9A3 DNAH1 NEB KIF11 DYNC2H1 MYLK P4HB NBAS COL1A2 IGF1R DNM2 PLEKHM1 TAS2R38 CDK5RAP2 CACNA1H TG ACAN DOCK6 ATP11C LRRK1 FAM50A ANOS1 PANK2 PTPN11 RNF113A BCOR CEP152 TTC21B PKD1L1 STS SH3PXD2B CLCN5 BNC2 KCNC1 PKD1 PRKDC PLEC GANAB HUWE1 ZIC1
